Gene lists read by software from the paper's tables and supplementary files (Rummagene). Names were converted to human gene symbols, whatever the organism studied; row order is not kept.

Genes (189): CYYR1 TFR2 COL1A1 SH3RF2 UBE2C COL15A1 TMEM121 CFAP161 EGFR SLC37A3 SACK1D FSTL1 GULP1 H2AC16 BCAR1 PLD6 PLK1 RPL39L CDH1 TAL1 SEMA6D LRIG3 SACK1A OAT YPEL4 SALL2 TNXB TMEM132D DNAJA4 SOX30 SLC22A23 NAALAD2 LAMA4 SYDE1 LOX DMC1 ALDH1L2 H4C6 WASF3 HES6 PHLPP2 GJA1 SKA1 SLC2A1 ACHE IRF4 H4C4 COL1A2 KIF5A HSPB6 TPM1 A4GALT LTF GLB1L2 PF4V1 TFDP1 BICC1 SRXN1 NFIB PKNOX2 MBOAT2 CRMP1 MMP25 HHIP ABCC8 PURG SACK1F ARFGEF3 TREML1 PAQR9 WSCD2 MIPOL1 HS3ST2 RAB3IL1 SLC16A1 PFKM TMEM108 AOX1 PABPC4L ELL2 TMC5 TIMP4 TMEM40 POMGNT2 H3C10 APOC1 ST6GALNAC1 SLC25A27 KCNT2 CPEB1 GPM6A PIF1 TTLL7 NECAB1 DAAM2 CCNF CHL1 CACNA2D1 MPIG6B GIPC2 KIF18B MAPK13 FAM184A RIPOR3 CALD1 NDNF MT2A MANSC1 UCHL1 GDF15 PKDCC NOVA1 TMEM45A MYL9 EYA2 ALDOC CCDC80 MLF1 MAP9 GDF10 ZFHX4 H3C12 RYR2 POMC HBA1 NBL1 SLC26A8 PF4 ABCB6 CYSTM1 RAB6B UPB1 GJB6 PRDX2 DEPDC1 NRSN2 OTOA RSPO2 CNTNAP5 ATP2C2 H1-1 TTBK1 TAFA2 ABLIM3 PROKR2 DENND2C ZFR2 TUBB3 COL16A1 EVC2 PLBD1 PLA2R1 TUBB2A RAPGEF5 DHRS13 MTUS2 ARL9 FRAS1 CELF3 KCNN3 TJP1 CCNE1 HTR2A FN3K GPR63 WDR72 EVC RAB19 COL22A1 FAT1 ZNF90 ALOX15B SGIP1 AQP1 SULF1 SCAND3 GAS2L3 KCNH2 GYPC TSPYL5 SLC25A21 PPFIA4 SLC7A2 GSTM3 HOOK1 GPR161 H2AX ACVR2A SLC6A9
Column: 41467_2021_22874_MOESM4_ESM.xlsx-Supplementary_Data_1-Supplementary_Data_1_558_DMP_showing_a_consistent_trend_of_promoter_hypermethylation_and_gene_downregulation_in_Cluster_2
Caption: the two clusters showed that promoters in genes related to hematopoietic differentiation, such as RUNX**1**  Supplementary Data 1-3

Genes (36): U2AF1 BCOR IDH2 MGA WT1 KRAS GATA2 CBL NRAS STAG2 JAK2 NF1 MED12 FLT3 ASXL1 SMC1A TBXA2R PHF6 SRSF2 MYB H2BC13 RUNX1 EP300 IDH1 CEBPA DNMT3A RAD21 TET2 XPO1 BCORL1 MPL SETD2 PTPN11 SF3B1 TP53 NPM1
Column: 41467_2021_22874_MOESM4_ESM.xlsx-Supplementary_Data_3-Unnamed_1
Caption: the two clusters showed that promoters in genes related to hematopoietic differentiation, such as RUNX**1**  Supplementary Data 1-3

Paper: PMC8110775
